Source: Rummagene, which extracts columns of genes from supplementary tables. Genes are given as human symbols even where the study used another organism, and not in the table's order.

Genes (9): ANXA2, EGFR, ICAM1, IGFBP3, LIF, MIEN1, MMP9, NFKB1, NRN1
Column: oncotarget-07-17920.nxml--Gene_symbol
Caption: NSCs have shown a preferential homing capacity in response to glioma pathophysiology and microenvironment [**1**]  The 10 up-regulated genes that might be related to the hNSCs tropsim to hGSCs in hGSCsIGFBP3IL-8MMP9ICAM1MIEN1NRN1LIFNFKB1EGFRANXA2

Paper: PMC4951260
